Source: Rummagene, which extracts columns of genes from supplementary tables. Genes are given as human symbols even where the study used another organism, and not in the table's order.

Genes (5): PIK3CA, TERT, CDKN2A, NOTCH1, TP53
Column: oyae220.nxml-Table_2-Genomic_alteration

Genes (17): FBXW7, CDKN2A, HRAS, MAPK1, NFE2L2, RB1, CASP8, CTNNB1, ASXL1, EGFR, ATRX, TERT, ATR, PIK3CA, TP53, TGFBR2, GNAS
Column: oyae220_suppl_supplementary_tables.docx-2-Table_S3_Genomic_profiling_according_to_HPV_status

Paper: PMC12090351
